Paper: PMC5338790
Gene lists read by software from the paper's tables and supplementary files (Rummagene). Names were converted to human gene symbols, whatever the organism studied; row order is not kept.

Column: pone.0173298.s001.docx-0-Genes
Caption: gain further insight into the potential relationships between NCOA1 and well-defined MM susceptibility genes (**S1 Table**)  Genes and the relevant SNPs involved in risk of MM.(DOCX)  Click here for additional data file
Genes (30): ST6GAL2, ELL2, IL6R, BAX, IGF1, CYP1B1, SERPINE1, RIPK1, CASP9, TNFRSF13B, XRCC4, VEGFA, CBX7, DTNB, DNAH11, VDR, XRCC5, IL1B, HPSE, IRS1, CYP1A1, MTHFR, IL1A, CASP3, PSORS1C2, CTLA4, CCND1, IL6, ULK4, HGF
